Gene lists read by software from the paper's tables and supplementary files (Rummagene). Names were converted to human gene symbols, whatever the organism studied; row order is not kept.

Genes (7): EZH2, GAPDH, HAS1, HAS2, HAS3, HYAL1, HYAL2
Column: etm-14-03-2554.nxml--Gene
Caption: the target genes and selected proteolytic-cleavage products. The qPCR primer sequences are presented in **Table I**  Primer sequences for reverse transcription-quantitative polymerase chain reaction analysisHAS1HAS2HAS3HYAL1HYAL2BMI-1EZH2GAPDH

Paper: PMC5609303
